Paper: PMC11283101
Gene lists read by software from the paper's tables and supplementary files (Rummagene). Names were converted to human gene symbols, whatever the organism studied; row order is not kept.

Column: mmc2.xlsx-All-List_of_differentially_expressed_genes_DEGs
Genes (1096): STK17B, TIPIN, TFAP2C, HLA-DMB, CTNNA1, KRT8, SLPI, ENTPD8, KCNE1, OR5L1, POU2AF1, ATF2, GSTT4, XRCC2, MCCD1, KRT16, UGT2A3, RRM2B, PDSS1, NRSN1, FRG2, TMC8, RCC2, FGD2, TBC1D25, TMA7, MBOAT4, PSMG3, SGCA, NFE2L3, TRIM72, PHF24, CD79A, RPS29, PTPRCAP, ULBP2, TREML1, CYP2W1, HIGD1A, KRTAP10-3, KRTAP9-2, BAGE5, LMO1, DSP, HSD17B14, CCDC88B, PPDPF, MYH14, BAGE3, CCN5, BTBD6, NXF2, RORA, ARPC1B, MS4A10, OPN1MW3, TM4SF4, PRKRIP1, IL4R, IL7R, GALNT2, PERP, ADGRD2, LAT, CPD, BRINP1, WIPF3, NUS1, TTC31, SNRPE, FBRS, GPR3, AHNAK, HPS6, PTH2, ZNF140, SOCS3, OBSCN, KRTAP10-6, IRF6, DTD2, LY6G6C, PLAC8, RARG, TRIM48, FCGR2C, ANKMY1, CAMK2N2, TP53BP1, NBPF11, ZNF816, TGFBR3, CTLA4, KRTAP5-8, ACTR3B, SP7, TLE2, NDUFB7, TRIM64B, ANO1, MBD3L2, CFD, FTCD, PRR23D2, CD247, NTN5, NUTM2G, UTF1, DSC1, CPLX2, ASPNAT, DCN, IFNA14, BGN, KDM5C, CCDC86, SRSF11, SOCS1, DAPL1, CRYAB, DST, LCP2, PLIN5, CD22, POTEG, KRTAP9-6, HSPE1, TRAF3IP3, SPN, DEFB108B, ROGDI, CD274, FYB1, ANKRD20A1, CD79B, RAC2, FOXD4L4, NCF1, ERGIC3, RRP8, SNX20, GPAT2, PRAMEF1, NDUFA3, RNF212, P2RY8, VPS36, SLC24A4, B4GALT7, TNFRSF13C, TOMM5, RAD23B, STX1B, PHKG1, NPM1, TRIM51, DSTN, GPANK1, SPTAN1, VCF2, KATNB1, DNAI2, MRGPRE, TOB1, CD81, COL17A1, PRAMEF6, SPATA2L, ALOX5, LBHD1, GPR55, APOE, NUP210, OR4A5, GAGE10, BTC, KRT18, FABP1, ZEB1, OR2B11, AKR1B1, BICD2, PKP1, KRT15, ZNF138, RAC3, HCST, STC1, NUPR1, PEX6, NOTCH3, COL26A1, MFAP4, VCX3A, LILRB4, ZNF385A, ITGB4, TRAT1, COTL1, PATE2, OR1E1, ZNF776, C3orf22, LAPTM5, ARHGAP32, CISD2, ALOX15, CCDC107, CRTAP, TIMP2, NRSN2, TFAP2A, LYZ, SSBP4, LDB1, PRELID1, FAM90A1, ITGAX, C8orf74, PTH1R, COL7A1, ZNF461, TMEM278, SPDYE16, CDSN, TBX6, KRT14, H4C12, SLIT3, PRKD3, KCNH4, CFL1, PPP1R9B, BMERB1, PLA2G3, RHOF, KCNMA1, NOP14, PSG7, GSTM2, ERH, EPPK1, DEPDC1, FAM47B, EBI3, RTN4, NMUR1, LRIG3, OR2L2, PKNOX2, KRTAP10-9, SVIP, SPINK5, UBTFL1, DEFB4B, PPL, POTEE, ITK, TGM7, GOLGA7B, AHCTF1, IGLL5, TIMP1, AKR1B15, TTC36, STBD1, SNRPA1, ANXA5, TNC, KCNK4, ALDH3A2, RNPEP, ARHGAP45, TAGAP, ZDHHC24, SF1, NKX2-4, SAMD10, HNRNPCL4, KRT2, KCNK12, GRAPL, GJD4, CYB5R3, DSG1, CYP4Z1, IFI30, MAP2K2, PAX7, CTBP2, DUX1, KCTD11, FABP5, KHDC3L, LRG1, ST13, ZNF578, TNIK, SPAG11A, MYL12A, DEFB104A, TNFRSF13B, DHRS1, SLC25A52, METRN, KIDINS220, DDX50, LCE3D, CYP11B2, PPP1R2, KLHL41, ALDH2, TRAM1, SPDYE3, USP17L3, RGS3, RRN3, TNFRSF6B, PSMB10, SIRT6, EGFR, FCGR1A, LAPTM4A, SIPA1, IKZF1, EEF2K, PEAK3, ZNF610, PLEC, KCNJ9, RPP25, SUMO2, EMP1, CARD19, BIN2, OR4K15, SLC34A3, CDC50A, DNASE1L3, PLGLB1, FLG2, HRK, KRT1, SPARCL1, CTNNBIP1, TSEN2, PITPNM1, SPDYE5, GOLGA8S, TMEM63C, PRB3, AGAP9, LPCAT1, PLD4, CYS1, ANTKMT, NCKAP1, ENOSF1, OR4C12, CCT8L2, ITGB2, CCL2, CFAP410, CLEC3B, OLFML2A, USP17L11, ANKRD18A, NPB, FZD1, OR5V1, BARHL2, FRG1, SLA, PDE4D, MCRIP2, OR4F21, SERPINB4, TRIM49D2, BOLA2B, MAP4K5, FCF1, CA12, TUBB8, TGFBR3L, EPB41L4B, OSBP2, RGPD2, ZNF417, HAUS7, PARP14, CSF2RB, GOLGA6A, SLX1A, IMPDH1, JAK3, CCL19, HSPA2, ARHGAP9, CYB5R5, DUSP8, H1-7, PRAMEF18, OR10G4, PTPRF, IL21R, SSTR4, NAPA, GK, CCDC93, DCD, PROC, OR11H1, SERPINB7, HNRNPA1, WIF1, OR4D9, LFNG, EPS8L2, EMP2, SLC66A1, PPP1R18, KDM1A, GSTA1, H3C15, SERPINB3, MXD1, ZCCHC10, NUTM2F, PLPP7, SELL, MTCL3, SIGLEC14, RAPGEFL1, DND1, CD164, ANKRD30A, LTF, ADCYAP1, HMGN1, RAET1L, ECE2, TAS1R3, BNIP3L, PLEKHG5, PNRC1, BASP1, EEF2KMT, ECPAS, S100A9, AMH, HTRA1, KRTAP5-7, SLC35F5, KIR3DL1, ELOA2, TP53TG3B, MTHFD2, HNRNPCL3, TEDC2, DMKN, RPH3AL, IL13, FBXL8, KANK3, PIM2, PTBP1, SERPINB9, ZFP90, S100A7, OR2A2, FAM181B, RRAS, FBN3, PF4, RAN, BMS1, DMRTC1B, PYGB, TUBA3D, QPCTL, COL6A6, MGST3, TMSB10, C11orf21, OR8J1, ATAD3C, COL5A1, EPC1, TYMP, NBPF15, AEN, CARD8, HES7, BRWD1, NOL7, WAS, PRR13, SP140L, NCOR2, SEL1L3, DMRTC2, OFD1, CASZ1, TSPAN32, OR5H1, DUX4, CKS2, PRMT8, CFH, TTYH2, NSA2, MXRA5, PRAC1, CTAGE9, ZBTB46, KIR2DS1, IL20RB, OTOS, KLF5, DOK2, FAM3A, PRR4, RXRA, POFUT2, CGB2, WDR13, USP17L12, CST2, OR4S1, IGFBP5, SERPING1, RIOK2, SNAP91, SNORC, SPANXA2, NRBP2, COX10, BCAM, NKX1-1, ADRB1, CYBRD1, CCN2, GJC2, IL9R, ST3GAL2, MZT2B, ESPNL, CCNI, H3-4, DCLRE1C, CCND1, TRIM36, UGT2B10, LAMP2, SPTBN2, DEGS2, C1D, LCP1, MYO5B, PPIAL4F, ZIC3, TPM3, NLK, GFM2, AHNAK2, RNF144A, ACTL9, FBXO3, KRTAP12-4, CISH, DAND5, ANKRD30BL, YJU2B, TNFRSF4, NDRG2, XTBD1, CCNQ, TMEM250, CA6, H3Y2, ISCA1, CRYBB3, SPATA31A6, EPS8L1, THEMIS2, DYSF, LTB, ZNF625, TUBB6, NICN1, UBALD1, MIB2, RSF1, TACSTD2, CLIC3, NFIB, LAMC1, URI1, RAB36, PARD3, ZNF723, CXCL1, FLOT2, KLF4, OR8G1, DCHS2, MUL1, ITGA2, SDS, EXPH5, ITGA4, LIN7B, APC2, ABCC6, PPP4R2, ARL8A, SELE, APCDD1, ULBP1, IL2RG, CTU1, LIMD2, GPR141, CYP2A13, GUK1, WNT3, ABCD3, RRM2, REG3A, LYZL1, ARID1B, FANCC, IFNA16, NEUROG2, CCDC182, ADH1B, SBNO2, ADAM19, BOC, ECHDC2, PHB1, RPL7L1, HOXD1, ATP6V0A4, LYRM2, CDK2AP2, OR2L5, IRGC, COX17, MYPOP, PRKX, SLC35G6, CDC42BPG, MNDA, SNRPC, SELENOP, SLC22A23, SH3D19, REEP5, SRSF5, LLPH, SSBP3, CLEC18A, LAMA5, USP17L15, SPDYE2, CALHM2, NFIX, ELOC, XKR6, KRTAP10-7, ATRX, SLC25A19, COXFA4L3, FOXC2, OR56B4, HLA-DPA1, PARM1, OR5M8, LAMP1, EPHB6, ZNF765, AP4S1, SLC2A5, GNA15, SPTBN1, PRPF39, DDR1, DMRTA2, IZUMO4, MUCL1, TXNIP, KRTAP12-2, OR4C13, APOC3, ARRDC3, PPIAL4A, MIX23, PITX2, CLDN1, MAFK, CIRBP, SFTPC, KRT28, CCNYL1, ATP5F1B, ICAM2, FKBP9, GGTLC2, SLC39A4, MT1X, SLCO2B1, KIR2DS2, CYTIP, MSTO1, SPIN2B, GSN, ALDH3B2, SERPINB1, HSPD1, KLK2, MRGPRG, KRT80, CCDC88A, ELANE, SORBS3, TCF7, FLG, TLE5, OR5M1, NCALD, COX6A2, SARDH, POPDC2, PPIG, CHRNB4, CPEB3, ZNF519, CR1L, GOLGA8J, RAB4B, AMZ1, H1-0, VDAC1, SYT2, UGT2B7, MAPKBP1, APOD, SPATA31A5, ZNF124, CD63, GOLGA8A, SAP25, CALML5, SCEL, LGALS3, TNFSF13, CYBA, TBC1D3C, PTPRC, FERMT3, FAM90A26, GAN, PSG1, SLC35G4, ZNF346, GCNT3, SRGN, GPR4, SLFNL1, OR2M2, PRSS27, CRIM1, C1orf21, FAM236C, SPIC, DPPA3, SPATA24, ITM2B, FBLN1, S1PR3, ZFP36L1, SLC50A1, CHRNB1, TOMM40, OR4Q3, HSF4, SLC36A1, ZNF705A, TOMM20, TASOR2, GGT1, SPDYE11, GDF1, HAUS1, KRT38, CCL18, PSME2, MESP1, SPARC, NUMA1, BCAP31, GGTLC1, ATP5MG, SERPINA12, LAMB3, POLR2J3, EVX1, CCDC13, USP18, GAL3ST2, MESD, CHRFAM7A, TANC1, FBXW10, ESD, EFEMP1, PLPP3, ZNF587, CORO7, MRGPRX4, PITX3, MARCKSL1, IL18R1, CSDE1, BHLHE23, TAL1, AQP7, MEMO1, CDKN2D, SPANXA1, RPS10, HSD3B1, C9orf40, PTTG1, LORICRIN, NPFFR1, LAMB2, FAM114A1, ORM2, MS4A6E, GPR183, GZMB, ESRP1, PLA2R1, PRR20A, COIL, CCL13, CTSZ, PTGIR, NBPF6, CAV1, MAGEA4, HCLS1, HMGN2, SP9, ARHGAP35, TSC22D1, MSL1, NEURL2, JCHAIN, TCTN2, POF1B, SNRPG, WFDC2, CCL17, LPP, UBE2V1, SEPTIN10, TNFRSF10C, THAP12, LIMD1, ZDHHC12, IGSF6, DRD5, EIF4A2, OR5K3, ELOVL5, TTC33, SYT8, DIO3, DENND4C, RTP2, OR9Q2, YIF1A, NANOS3, HBA1, KRT6A, OR4K5, ZNF503, HOXB3, KRTAP12-3, SCGB1D2, B3GAT1, H2BC17, SLAMF8, ANKRD36, ITGB5, ZNF267, COPS5, LILRA6, CXCL14, CPE, OR8B8, USP17L17, NKX6-2, LRP1, FSTL1, PEX19, SLC4A1, KRTAP5-1, NNMT, SLC27A4, MRPL33, GAGE1, ANKRD36B, CD46, TMEM43, GGT5, FGFR4, HLA-DRB1, CD4, ARHGEF1, NFYA, MYH11, ZNF628, CLEC4G, NHSL3, NECAB2, SMTN, EID3, BEX4, S100A8, MUC17, CACUL1, PPP1R13L, MRGPRD, H4C7, ODAPH, DEGS1, ZNF93, SFT2D3, FGFR2, SNX19, CD2, ZNF771, DDX3Y, PDCL3, SPANXC, KLF16, GOLGA8F, PFDN5, ZNF761, ID4, FSCN1, LCE3B, FOXQ1, CTNNB1, PLCH2, GOLGA6L6, APBA3, RPL4, FEN1, DEFB103A, DLGAP3, BEGAIN, OR2A14, OR10G3, PSPH, OR5P3, CLRN2, DDX11, C4orf46, ZNF117, PI3, KLRB1, TIMP3, SLC38A2, KRT10, TARP, NUTM2A, MFSD6L, LINGO1, CT45A1, ITLN1, SH3BGRL3, CD48, DDX17, RPS11, IFNA4, H3C13, SIT1, CAST, SRD5A1, TGFBI, CD9, HSPA8, RPSA, CORO1A, GAS6, FOXD4L5, IRX6, OR4M2, EPHB1, KRT19, CENPB, GOLGA8N, CSF2RA, CTSC, ISG20, OR2M5, ITPR2, GPNMB, TCEA3, RRAD, KLRC2, EVI2B, TUBA3E, KRTAP5-10, APP, CCT3, ISL2, ZNF616, ZNF394, PSTPIP1, TNF, TIGIT, POU5F1, CDPF1, KRT23, CLEC10A, ZNF66, MUC3A, AURKAIP1, FAM86B1, EIF1, MST1, DEFA1B, IMPDH2, KRT77, KCNK7, MT1HL1, CCL3, CCR4, CLEC18C, PRRT1B, TTYH3, SCGB2A2, ARHGAP15, PHLDB1, GPC1, GNG5, ATP6V0B, FOXD4L1, METRNL, CSHL1, FCGR3A, KDM4B, KRT36, MGP, PGAM4, LAIR1, GALR3, IQCF1, ADGRG1, MAMSTR, RELA, OTUD7A, SBSN, SSX3, RACK1, PRRC2B, ZKSCAN1, ALG10B, PHAX, AZGP1, SYT3, IGFBP7, OR5H15, OR7E24, IL32, ZNF28, NR1I3, CCDC184, DRD4, HMGA2, ZNF845, FAM78A, B2M, SPRY1, TMEM26, LRRC26, ALG1L2, KRTAP9-1, MRPL35, WNT8A

Column: mmc2.xlsx-Location-List_of_differentially_expressed_genes_DEGs
Genes (2353): SNX19, GLG1, MTCL3, ZG16B, KLF5, RPL7, TOMM22, AIF1, OR4M2, VPS36, REEP5, ANKRD60, GAB1, LRRC41, PTPRF, HMGN1, ZMYM2, APOE, AEN, CCL23, SNRPC, OR5B2, SEPTIN12, CSRP1, MXRA5, SNRPA1, PTH2, C1S, CARD19, TNFRSF13C, RPS29, IRF2BP2, PPP1R3C, HNRNPCL4, BASP1, TNFRSF10D, PYDC5, UGT2B15, MUC6, OTOF, ZNF383, IL1R2, ADIRF, OR10G4, TRIM41, RASA4, OR2T8, FGFR4, DENND2A, PFDN5, PDLIM3, NUP188, SAXO2, SLC4A1, MTCH2, KCNK5, HMG20B, GRAPL, TNFRSF10A, GPR15LG, OR2L13, NANOS3, RSPH10B2, NUTM2G, TTLL3, ACTL7A, DBN1, FREY1, VSIG10L2, EID3, GLT1D1, KRT18, TNC, SERPINA12, CCDC88B, TMCO1, RCC2, ACKR2, SGCA, APP, LCE3A, ELOF1, ABHD17A, ZNF99, MFAP4, KCNK12, OAZ1, TIAM1, HOXA7, ANXA2R, PRELID1, RAB11FIP5, ARHGAP23, C2CD4C, NRBP2, CREB3L2, KCNE3, GPR68, GFRA1, CRYAB, LCE2C, SFT2D3, EIF4EBP2, NICN1, SEPTIN10, PRAMEF2, OR1E1, CCL17, TXNDC8, CPD, ARHGAP40, MZT2B, OR7C1, TM4SF1, TMEM250, TBC1D25, APOD, HLA-DOB, NXF2, ZNF346, GUK1, MBD3L2, ZNF776, ITPR2, NOP14, DHCR7, KLF16, KCNE1, OGG1, TP53BP1, MARCHF5, RHOH, PTGER1, OBSCN, SPOCK2, LMNB1, H2AZ1, PTGIR, SLC66A1, ZNF610, SCARB2, HLA-DRB1, TNF, RGS7BP, FRG2, WNT3, VDAC1, SNX20, OR5B3, HCN2, ITGB8, DSP, OVGP1, NFYA, FGFR2, CDC50A, CRACR2B, CEL, NCALD, PRCP, EPHB1, PCGF3, UTF1, TP53I3, TMEM239, GRIN2C, SAPCD2, PSPC1, POFUT2, PARM1, B2M, ITPR1, MNDA, TLE5, EGFR, PHLDA3, CASP6, PSAT1, SDHC, INIP, KRTAP10-11, SYNGR1, UNC13D, OR10G9, SH3BP1, CCT8L2, GIMAP4, OR10H3, NUTM1, GAGE10, NPFFR1, DMRTA2, STX1B, EIF4A2, IGF2BP2, KMT5A, LILRA6, SCGB1A1, GPANK1, IFNL3, TMEM278, WDR13, PNPLA6, OVOL3, MRPL4, GGCT, CYP4F12, UBR3, LAMC3, RBMX2, ZNF519, CEP295NL, IGFBP7, PPP5C, OSTF1, PKD2L1, HAUS7, HCLS1, CCDC70, TNXB, ANXA5, ASPH, MESP1, PCDH8, FIBCD1, MS4A8, CTTN, SPARC, NEUROG2, CST3, PLCB4, LAMB4, RTP2, TIA1, SCYL2, CALM3, SLC22A7, RFX2, SPARCL1, NFE2L1, GRN, IFNA4, ALG1L2, ASAH2B, CALML5, UBR4, IMP4, DERL1, TFAP2C, FBN3, RAN, ANAPC5, YWHAZ, FADS2, ZNF771, IL9R, FLOT2, ASCL1, MSL1, ENO1, NMNAT1, IL40, CKS1B, LAMA4, PLA2R1, TP53TG3B, DEFB4B, ARRDC3, OR4A47, PDHA1, SPTSSB, OR8J1, ITM2B, PRELID3B, SMTN, RGS5, H3C13, KRTAP10-6, CAPN7, IFNA16, CSRNP1, TNS2, TSC22D1, P4HB, LPCAT1, MDM2, TAS2R5, NKX2-4, TAGLN, TOX, ZNF19, TUBB8, ENTR1, WDFY2, LCP2, KATNB1, OR3A2, SH3GL1, TMEM120B, DERL3, CBLC, OR2L2, CDC14C, OR2H2, TADA2A, CLEC4G, FCGR2C, RBPJ, ALCAM, PPIAL4F, ECHDC2, MPST, POTEG, CYP4Z1, CFAP20DC, KCNJ4, SLC39A6, PSG3, PTPRCAP, EBI3, EEF2K, BLCAP, KIR2DS1, SORBS3, ABHD11, HACE1, CALML3, ZPR1, MFSD6L, ARK2C, C2, RBM17, DUXA, ZNF628, BKGD, KDF1, PRRX1, GOLGA8J, ARID3B, PEX19, STARD6, RPS11, STBD1, PI16, EYA3, CCDC12, AP4S1, APOBEC3D, NEK6, MRGPRE, PHB1, EDDM3A, GOLGA8F, STK24, TAOK1, ENTPD8, ADCY8, KRT75, SLC25A19, SSX3, GAB2, CTNNA1, FOXD4L5, PTPRK, NMRK2, PFKM, TUBA3D, CAMK2N2, CCL22, ZNF805, KRTAP23-1, CYB5R5, EFEMP1, TIMP3, SCHIP1, NFKBID, VN1R5, CBX2, PPIA, KYAT3, CTSA, VPS18, PLEC, GLIS3, DPPA2, CAPN5, SCAI, CSF2RB, WDR3, ARL6IP1, PKP4, PRKAR1A, SP140L, RNASEH1, HBD, GPX4, KLHL41, SNX13, C1QTNF4, DYSF, EXOSC3, CARD10, PLA2G1B, IKZF3, ENOSF1, ZBTB7B, LRP6, SLIT3, PDE4C, RAPH1, SRRM2, GABBR1, PRMT8, CHIA, CRLF1, C13orf42, BARHL2, PAX5, GFM2, KLHL10, ZSCAN12, ZNF75A, CGNL1, NEK2, GARRE1, SLA, BRINP2, ATP2B4, GSN, SLAMF8, CD274, GNG5, GLYATL1, CCDC86, ZNF829, GNA11, C15orf62, BMS1, KICS2, MYO7B, TTC31, GCNT7, PRR20A, SLC34A3, SH2B3, DUSP8, GOLGA8N, NMUR1, TIRAP, EPPK1, HES7, RRN3, COXFA4L3, CENPB, GANAB, ESD, ATP8A2, AADAT, GP9, CSDE1, NTMT2, ZNF729, GALNT2, RTL1, RNH1, SSTR3, OR5V1, OR10G3, ELOA2, ANAPC1, CR1L, SP5, ZNF219, PSME2, PATL1, FERMT3, FLG, IL2RA, DDX3Y, OR2A2, VEGFA, CTSF, ZNF417, NIP7, EVX1, COX7A1, C6orf62, RAP1GAP, S100A6, ZNF705B, C2orf42, SREBF1, SPDYE3, MIX23, SH3TC1, OR51G1, ZNF534, FKBP4, HOXB3, SPDYE11, HOXA1, OSBP2, MRPL33, TNFRSF10C, PLD3, FKBP9, CAMK4, LRPAP1, CD46, KRTAP10-7, C1D, RPS10, CLDN10, GOLGA6L7, MAOA, OR4F15, OR5AK2, DMTN, BTF3, CRYGA, HMGB1, SPAG11A, ASPNAT, CHCHD3, TRIM3, LHFPL5, ZMYND10, BOLA2B, HMGA1, BEGAIN, NOL8, SUCLG1, SUPT7L, OR2A14, AURKAIP1, A4GNT, ERV3-1, CHRNB4, IL32, COX10, ACTN1, FAM81B, DUX1, DEFB107A, OAS1, AQP11, C3orf22, NR1I3, CYP2A7, PNRC1, ANKRD30A, GLB1L, ZNF784, H3-4, TMEM174, HSD17B14, RHPN2, SPATA31F3, GARIN1A, LTA, SH3BGRL3, CORO1A, FAM236B, CA6, LSM7, SYK, OR2T27, ESPNL, HMGA2, MDFIC, PHLDB1, TGFBR3L, SLC2A3, APBA3, CHRNB1, NR2F2, VTCN1, IL36RN, IFI30, TAL1, TOB1, H2BC1, SLC7A1, AIRE, RELA, BCAM, FAM90A1, IRF6, HIF1A, USH2A, ATP6V0A4, PLPP3, IGF1, KRTAP5-1, ARL6IP4, PPIAL4A, DOCK6, TGFBR3, MINDY1, CFL1, TCF7L1, ANKRD36, DNASE1L3, TAS2R60, ARHGAP15, UPK3A, CRIM1, MST1, SARDH, PRAMEF1, TIMM13, USP17L15, FANCE, SRSF11, CCNYL1, TEAD3, ACTR3B, ZIC3, ASIC4, CLEC4M, NUF2, VOPP1, NFKBIB, PRKAB2, LIF, CALM2, XKR6, MSC, SUMO2, PMP22, MAGEC3, FN1, RAB39A, SMN1, ARHGAP32, GAL3ST1, AP5Z1, RIC1, COX17, HMOX1, RAB25, MAP4K5, CA12, MYO1F, TLE2, SMARCD3, BTBD6, SELE, LAIR1, EHD2, BMPR2, SPRR3, ST13, PRAMEF6, STK4, OR6J1, HS3ST3B1, ADRB1, ADAM19, ABCC6, COPS5, PHLDA2, MAGEA4, GMFG, DHODH, SCGB2A2, PRR13, KLK14, PHIP, FAM78A, MPEG1, COTL1, COL17A1, BAZ2A, TSC1, PGGT1B, TPPP3, H3C15, SNAP91, TUSC2, CLEC3B, NEFM, TMSB4Y, KPNA2, NFATC2, MTARC1, MXRA8, TREML1, SPTBN2, CCDC184, KCNJ11, SLC35G6, BEND4, OR4K15, ADAMTS20, GLMP, HSPA8, TUBB4B, ZNF799, H2AB1, FAM90A26, ALKAL2, XPOT, POMT1, REG3A, COG4, SYT1, ZNF117, SVIP, CYP11B2, RAD23B, RFPL4AL1, DYNC1I2, UBTFL1, SSX5, HNRNPK, KRTAP12-3, ZNF177, NUTM2A, SIGLEC14, ITGB5, HMGN2, ZNF280D, INSC, OR4C13, SLX1A, MORN5, RRAS2, PRR29, OR10R2, STN1, ADAM15, ZNF710, ANKRD18A, C1orf35, PRR5, TLCD2, SRGN, CADM1, DMRTC2, VASH2, LRIG3, PHF11, SLC35A4, DDX6, TRIM49D2, LENG8, KDM1A, MYOF, C16orf96, ARL8A, VILL, GOLGA6A, OPA3, H1-7, SPATA31D4, POLD2, DCN, TWF2, GPM6A, CLK3, STAC2, TTYH2, STEEP1, WIPF3, ABCD2, TLN1, SERPING1, FBXO46, PNISR, AQP1, CMKLR2, CCDC80, RACGAP1, SLC5A2, PWWP2B, RSF1, UBE2N, NUS1, NBPF12, CNN2, NFIC, NOTCH3, KRTAP12-2, IQCM, SLC24A4, C1orf116, PTPRU, OR2L8, MRPS18C, ZNF723, SIPA1, RRM2B, DRAXIN, SPANXA1, OR56A1, CGB2, KLF15, POPDC2, LIMS3, DEXI, KRT14, FANCC, TF, AGBL1, CCDC28B, NPC1L1, WNT8A, GPA33, PPIL1, PLPP7, HIKESHI, ZNF616, SLC30A6, PALLD, BPIFA2, OR2T35, SPTBN1, CT47A10, CCL13, OGFRL1, RPP25, DEFB104A, APLP2, E2F3, CPNE3, GATAD1, SLC13A3, OR4S1, EIF1, SLC27A4, KRTAP4-4, FGD2, GJD4, GBP1, ZAN, CARNS1, ARAF, RHOF, OR4F17, AMZ1, SAMD1, SLC9D1, SPTAN1, RRP8, ANTKMT, NDUFA12, ECHDC1, TMEM102, NAT8, FOXD4L1, DCD, SHISA6, TBX6, LYRM2, RUMY2, GPLD1, P2RY8, HSPD1, DDX50, OR52N4, CCN5, RAB31, LIN28A, TMX3, IAH1, LRRC37A2, OGFR, NUP35, PLAGL2, SLC49A4, SH3TC2, TMEM140, METRN, GPR183, SORBS1, FLYWCH1, ANKAR, ANXA11, F8A2, LUC7L3, PEAK3, ARPC1B, RRAS, KRTAP6-3, KRT36, USP18, SNX9, XAGE3, POP7, KRTAP6-2, EFCAB3, IFNA14, HBZ, TOMM20, HNRNPDL, PLA2G3, ARPC5, ANKRD62, GOLGA8S, SEC31A, SH3BP5L, SASH1, MKLN1, ULBP2, OR4F21, ODAPH, EVI2B, GLRX, RPL4, CASK, FCGR3A, APC2, OR2B11, DEPDC4, ZBTB46, EIF3I, PGA3, PFDN6, GXYLT1, GJB4, ATAD2, OR4Q3, PHAX, ZNF816, LDHD, EMILIN3, OR4C46, CD22, CNBP, ICAM5, OR4C12, SBK1, DOK2, KRTAP10-1, CSHL1, ZFP41, YDJC, FAM131C, CISD2, CCDC134, TCP10L, KRTAP29-1, FDPS, SERINC2, EIF2S2, SEC31B, CAV1, DYNLRB1, DEFA1B, RIPPLY2, APCDD1, KRTAP4-3, RNF212, FRZB, CCNH, ACSL1, SEMA3C, OR5D13, UBALD1, TASOR2, CRYBB3, HPS6, ENAH, PCMTD2, GNRH2, IKBKB, B4GALT7, KPNA1, CCL19, PPP4R2, LTF, ZNF726, SPMIP8, NUDT6, GEMIN7, CREG1, COL3A1, PRDM2, CD5, RNF208, TMF1, GRIA2, NOTUM, HEXIM1, PSG5, PPP1R18, ECPAS, KRT28, KRTAP2-3, ITIH2, PRSS27, ZNF28, EEF2KMT, ITGB1, OR5D16, PIGT, DENND6A, PRR9, IQCF1, FLOT1, RNF128, OR5K3, NDRG2, SLC5A10, TAS1R3, MMP2, CBX1, FBXO7, CCN2, ALDH3A2, ZNF175, OXER1, CRTAP, OR10S1, FUCA2, ASB16, MTDH, GFI1B, PDSS1, OR2T12, CCR4, U2SURP, COX6A2, EPHX1, CCDC124, NEBL, PRR20G, CCDC88A, TBC1D3C, RAET1L, TNFRSF6B, LMNA, OR4L1, PGAM4, SMIM29, ARHGEF1, ADAM33, ZBTB9, HRG, POLD4, GRID1, SPATA19, FBXO48, CDPF1, ZNF93, CFC1, MPDU1, EPHB2, LIMD2, HTRA1, TNFRSF8, FSTL3, RGS12, ZDBF2, ARHGAP35, IL18R1, PKNOX2, TTC33, OSR1, TMEM255B, KRTAP4-2, BRWD1, KDELR3, MRGPRD, XG, EIF3F, ARSH, PHTF2, SP9, ICAM2, ZBTB8B, FRG1, ZDHHC12, SNRPE, KRTAP3-3, PLGLB2, ACER2, FAM181B, CLEC18A, TRIM31, CD8B, MAFK, KRTAP13-2, ZNF578, OR51S1, TTC12, XRCC2, UBA1, PRKX, KCNC1, ZNF100, GRIN2D, LILRA5, TMEM171, FKBP1B, CSTPP1, ATP5MG, DHX34, IRGC, DND1, PHKG1, FBLN1, SAMD10, MUC17, ITLN1, PDE4DIP, SYNGR4, SPDYE5, OR8G1, SPAG16, SCGB1C2, PFDN1, RFLNB, UGT2A3, GALNT3, TPM3, QPCTL, CD151, CD86, FOXE3, PALMD, TNFAIP8, SEC62, OR4B1, PLA2G12B, DMXL1, OR7A10, C3orf80, TTLL12, MAP3K19, HDIP1, OR2J2, PKP1, EXOSC6, TMEM160, CNTFR, SLC22A23, C2orf66, LRRN2, POU2F2, FCF1, KRTAP5-10, CD63, PTPN20, LPP, NTRK1, SMLR1, HSD3B1, ACOT13, DCLRE1C, SFTPC, TFR2, CYBA, RPS26, TMEM184A, GAS6, GNAT1, LCE1D, LGALS7B, KLRC2, MAOB, STOML1, TNFSF13, MT1M, ACTRT2, ADH1B, SLC35E4, CASP4, LDB1, TUBGCP2, TMEM63C, ZNF140, PDK3, SGPP2, OR5P3, TNN, DACT3, OR11H1, UPF3A, SELENOM, SULT1A4, WFDC6, ZNF761, RNF152, POTED, USP17L12, CANX, AHNAK, B3GAT1, S100A7, ERGIC3, FNDC10, OR4D11, CFH, SLFNL1, ARHGAP45, MOGS, NCOR2, ZNF35, CD48, CYB5R3, C8orf74, PRPS2, E2F6, ZNF419, THAP12, FAM167A, KAZALD1, CD81, CYP2A13, TYK2, ATF2, S100PBP, BLM, HAUS2, MTX1, NBPF19, AQP7, VANGL2, SLC25A52, DFFB, NBPF6, KRTAP19-1, IFNA13, RLIG1, LAPTM4A, UBXN10, RPSA, CYS1, OR4D9, POLR3K, TACR1, DEPDC1, SPRR2A, OR10X1, MESD, CCDC182, ANKRD30BL, PTRH1, INSRR, CKS2, PLIN5, OR56B4, AHCTF1, SELL, DISP2, RNF4, MBNL2, ANKRD36B, TOMM5, MAPKBP1, NDUFS4, DOCK8, TRIM72, MS4A6E, GPHRA, CMTM8, OR10T2, ADGRG6, DDX17, LCE3B, ADIG, GCNT3, SPRY1, C1R, H4C1, JAK3, C9orf40, NAPA, BCAS4, TSPAN11, SPDYE2, SNORC, PON2, TUBGCP6, CDKN2D, VWF, MAGT1, ARL5A, FZD1, OR2T34, NIPAL4, THOC3, VWCE, IL12RB2, DSG4, FNTA, SOCS1, VN1R4, TMEM154, MMGT1, CASP5, ALOX15, DEFB103A, NEU4, MSX1, OR8H3, INHBB, BGN, WFDC2, GNG11, NODAL, DEFB108B, FBXL8, NDUFA3, ARV1, TRIM61, KCTD11, KDM8, METRNL, MSTO1, CYTIP, FRMD8, SSTR4, P2RY6, PERM1, TMEM275, IL13, SLC38A2, EXPH5, MYPOP, PRRT3, IL24, ALG10B, TRIM51, ZFYVE21, CD248, PLEKHA2, OR5L1, NRBF2, MYLK, ZNF479, NKPD1, CGRRF1, SLC16A3, ACAA1, SENP8, NLRP6, L1TD1, IMMP1L, ZKSCAN1, USP10, ZNF462, SPIN2B, ANKMY1, ZFP36L1, RET, CLEC18C, CYP2D6, NUCB1, PI3, FKBP1A, KRTAP10-9, GADD45A, COL5A1, AZGP1, LRTM3, PAPSS1, MALRD1, YAF2, UBE2V1, GGTLC1, ANO1, NRN1L, SMO, H3Y2, RNF225, RND2, KIR2DS2, NTN5, ZBTB11, STAG2, PITX3, CPTP, PSG7, JAZF1, TTPA, COL2A1, C11orf68, ATP1B1, EN1, SEL1L3, ST14, LAMP1, ZP2, ZNF625, KRT19, BMERB1, MTHFD1, LTO1, MYOM1, H1-2, SPACA5B, ARL1, RPL7L1, RNPEP, DSTN, FEV, STC1, ULBP1, ISM1, CDC42BPG, PDCL3, LINGO4, FBXO22, ID4, RANBP10, MCCD1, MATK, OR2L5, SH2B1, ABCB1, KANK3, USF2, RAB4B, OR7G2, SLC35G4, NRSN2, TIGAR, MYBL2, SKI, ARMC12, NPB, ELF2, NTN4, CDR2L, SLC22A31, ANKRD13D, KCNJ9, GPBAR1, KRTAP4-7, GPATCH11, PXK, H1-4, ATP6AP1, RIOK2, VCF2, SELP, POU2AF1, CT45A1, TFB2M, KRTAP9-6, APRT, GOLT1B, SIRT6, SPATA31A6, TMEM59, LYRM4, TFCP2L1, NFKBIL1, EMB, GPR3, MRPL1, CIAPIN1, PRKD3, PGAP3, RACK1, CFHR1, RBM26, AQP9, ZCCHC10, SHISA3, IRX6, TTYH3, SERPINB1, JDP2, NAGPA, CTDSP2, ALDH3B2, SMAD4, HK3, LILRB4, SPANXC, DLGAP3, VAT1, NFIX, TBCB, KRT23, SLC17A4, CFD, ZNF483, ADD3, HOXD1, PI4K2B, SHISAL2B, DNAJC3, FSTL1, USP17L7, SPATA31A5, CDC42, ARGLU1, DTL, DPPA3, KIF21B, SLC1A6, MGP, CCDC107, GABRG1, CYBRD1, UTP4, TPK1, GDF1, RGPD2, PRDM1, KCNAB3, KRTAP5-8, AKR1B1, APBB3, KRABD5, PLGLB1, CTNNB1, PAX7, TUBB6, CTBP2, DPYSL3, HLA-DMB, H4C15, ELOVL5, SLC2A5, ZNF705A, MOBP, SYCE3, SRP68, SLC12A2, CH25H, SLC6A5, PLD6, CHRDL1, MYBPHL, ISL2, HAUS1, CYP2W1, LRP1, MAPKAPK5, LHX1, EHF, COBLL1, PLAC8, CD79B, OLFML1, IZUMO4, KREMEN1, COL6A2, CXCL14, PSG1, DRAM2, PGRMC1, RFPL3, OTOS, CCL3L3, SASS6, SYT3, YJU2B, LMO1, STAT3, OR2G3, DDR1, CCDC78, PSMG3, NKRF, BRINP1, DQX1, TIGIT, TRABD2A, SPATA31F1, ARSI, OLFML2A, NUTM2F, IL17RA, DMRTC1B, HSPG2, BAGE5, THEM4, TMEM116, RAB43, NUMA1, THRA, LAMP2, MAGEA9B, CHST13, OSTC, ITK, KDM4B, AP2M1, UGT2B7, ASS1, KIF3C, MRC2, SMIM40, SLC39A4, BAX, MAP2K2, CYB561D2, KLHDC7B, FAM236C, GOLGA6L6, FAM43B, ITGAX, KRTAP5-7, DST, MTF2, FAM47B, SRSF1, OR5H15, MRGPRX4, MUL1, PRKRIP1, AKR1B15, KRT7, SUSD3, PSMC1, NUDT21, CRB2, CXorf38, SETD3, PRR23E, CRIPTO, HDHD2, ORM2, PCID2, OCIAD1, LST1, SMARCE1, NAT1, CISH, METTL25B, DOCK5, COG5, IFFO1, CACUL1, LHX2, MKNK1, SAP25, CDC34, CHIC1, PITX2, DGKG, APOC3, TIMM8A, KHDC1, CXCL12, FABP1, AQP12B, POLR2M, DPY19L1, OR1N1, BTC, AEBP1, TEDC2, PF4, RABGGTB, PPBP, CCNQ, APLN, CD2, OR2M5, GNB2, FERD3L, XTBD1, RPL7A, SELENOP, KRTAP21-1, ZNF267, MYL12A, MMD, CYP2A6, SPATA24, BEX4, SDF2L1, MUCL1, FOXC2, VPREB1, CLTC, DEGS2, ZNF341, GEMIN2, ANKRD20A1, DRD4, KIDINS220, DRAM1, SAMD9L, MT1A, GPR4, SMTNL2, BPY2, HCN4, NFE2L3, OPN1MW, GAGE1, XKR9, KCNJ12, AKAP10, S1PR3, OR10K1, ZNF782, GALR3, PPP1R12A, HSD3B2, SLC35E3, SCN11A, CDH19, SPANXA2, ZNF286A, SERPINB4, KDM5C, KRTAP10-3, GBGT1, CD55, DIO3, S100A13, C1QTNF1, GSTA1, DDX11, GOLGA8A, CLEC6A, KCNN4, KIF4A, C16orf54, PPP1R13B, GH1, TERB2, CCDC93, LBHD1, BAK1, NSA2, ZNF584, RAPGEF2, SLC36A1, PYHIN1, PEX11G, CBLB, TNIK, GK, EIF4E, YY1AP1, LSM3, OTUD7A, CHRFAM7A, STK32C, MTMR7, DDX42, SCP2, TRIM49B, FMC1, C2CD4D, NPM1, SLC39A7, WNK1, NUP210, H1-0, R3HDML, ADAT3, C5orf63, ZNF384, GJC2, OR4N2, RAC3, OR2S2, SH3D19, MYL9, SPDYE16, RXRA, STAMBPL1, GPAA1, OTUB2, OSBPL8, ANKHD1, PRPSAP2, SLC6A20, LCP1, OR2J3, SEBOX, MRPL35, RRM2, KANK1, LTB, ANKDD1B, LGALS1, HES1, BMP8B, LDLRAD4, BRD4, PERCC1, VPS9D1, TP53TG3F, RPS5, GPNMB, CDCA8, ABI3, LYZL1, SPRR2E, HOXB2, H2BC17, GZMB, TNFRSF13B, FNDC11, GPR55, PRB3, FAM114A1, GPR141, NFIB, IGLL5, STOM, TMOD4, ACTL9, PIP, GGTLC2, FABP5, RNF144A, PAFAH1B1, KLF4, CLPB, USP9Y, CLCNKB, TNFRSF4, PFN1, ECE2, TOMM40, NRG2, SLC39A8, HP1BP3, WIF1, PRR23D2, FAM3C, GNA15, ZNF134, CLPP, ZMIZ1, TERF1, TTC36, AGAP9, TMA7, ZNF528, HSPE1, MTUS1, KLK2, OR4A5, PRPF39, TRIM64B, CSNK1A1, ZNF728, PNKD, CRTC2, LGALS3, OR10A5, USP17L11, RTL8C, GPR25, THAP5, TCF7L2, CD164, CCDC85A, ZNF503, IL4R, MTHFD2, KCNH4, SOCS3, TBC1D8, RAB33A, TPSG1, ADGRG1, PRAMEF18, STK17B, SFRP1, H2BC12L, HSF4, TLE6, DCHS2, FOXB1, CBS, PPP6C, ZNF285, THNSL1, ZNF66, CSH2, CCDC188, ZEB1, NDUFB7, TIMM21, FBRS, ZNF84, RAX2, DNAJC8, PRR4, HEXA, OPN1MW3, H4C12, KCNK4, SSBP4, PRAC1, BECN2, MAMSTR, B3GAT3, RNF145, POU4F1, IGFBP5, DNAI2, NOL7, ZC3H12D, TAF15, FEN1, TENT5A, PIM2, FCGRT, AMH, GREM1, USP50, PRR18, PPP1R2, TYMP, CHP1, TADA1, NFKBIE, ITGA2, ENAM, CTCF, TSEN34, ABCA8, NKX6-2, LINGO1, LAMB3, THEMIS, PLG, OR10H2, TRAP1, GOLIM4, PLAC8L1, KRTAP5-9, EPS8L2, VCX3A, SRD5A1, AGAP2, SLCO2B1, HNRNPCL3, OR5D14, GSG1L, NDUFA13, GPATCH3, PSPH, CEP57, LTBP4, USP17L3, RPH3AL, SSBP3, FAM220A, LILRB2, FARP1, STARD10, PRPH2, CER1, LRRC19, SCGB1D2, NBPF11, OR13C9, LENG1, SHPK, VPS37C, CCNC, TCEA3, TRIM43, PYGB, TMBIM6, MLST8, PPP1R26, ARHGEF35, GLDC, LAT, FAM86B1, ZSWIM8, CDK5, PLAAT5, GSTM2, MRPL13, EDF1, LIX1, NUPR1, ATP2A3, CTAGE9, NHSL3, TGIF2, TMEM163, TMEM259, SLURP1, STIM1, HNRNPC, LAMB2, COL28A1, OR8B8, GK5, H2BC14, ZNF138, EPHA8, SDS, SLC9C2, DDB2, PTH1R, TRAF3IP3, TTC19, OR2M2, YIF1A, ANXA8, ERH, KIR3DL1, SLC20A1, ILK, RPL21, PGLYRP2, SLPI, CLK1, NECAB2, BAGE3, CRACDL, CD4, ZNF85, ABCB5, LIMD1, TM4SF4, HNRNPA1, ZNF587, POLR2J3, SLC35F5, CLEC10A, PRRC2B, SLAMF6, TCTN2, DRD5, GPCPD1, MEST, SYPL2, DHRS13, KCNT1, SMG8, CORO7, CXCR2, KRT15, CCNI, SEPTIN2, IDS, LGR4, TSPAN32, ABCD3, WDR12, EPC1, DNAJB6, APTX, IL27, OFD1, NCKAP1, DENND11, MT1HL1, HCST, APMAP, DPYSL5, MAL, ELMO1, TSEN2, ZNF765, SLC67A1, OR5M8, KRTAP9-2, OR5H1, SMARCA2, TXNIP, ZNF124, TAS1R2, IL20RB, GSTT4, ZBTB32, CST2, C4orf46, PEX6, ARHGAP9, LIN7B, ATRX, WASL, PARP14, OR9Q2, PRAMEF8, HBA1, WAS, BPIFB2, DENND4C, XCL1, ATP1A1, GPRC5D, SF1, FANCA, IL21R, LILRB3, C1QB, MTFR2, MCRIP2, MYH11, CSF1, URAD, RAVER1, ZNF831, TARS2, PDILT, FHL1, ESPN, AKR7A3, NBPF14, MXI1, TIMD4, TMT1A, DEFB106A, SYT11, CCDC8, POLRMT, GPAT2, KHDC4, SULT1B1, LLPH, RNASE4, BOC, BDH2, C6, TUBA3E, ANAPC11, FKBP5, MXD1, DAPL1, SMIM28, CTU1, LRRC28, TOB2, KCTD21, CLEC12B, GGT1, C11orf21, OGDHL, GAL3ST2, GRHPR, CCL7, CCL3, CXCL3, KCNQ2, ITPKC, COIL, DUX4, RGS20, AHNAK2, ZNRF1, USP17L17, DUOXA1, FES, ARHGAP42, PHF24, FAM13A, ALPI, BCAP31, CACNG6, OR8D2, PLPP4, ADAM21, TSC22D3, TMEM43, ST3GAL2, DUS1L, FOXD4L4, CFAP410, KCNK7, SRPK2, TGIF1, RCAN2, ISCA1, DISP3, RBFOX3, DCTN4, CPLX2, ACTBL2, RTN1, MYO5B, TRIM49, GPR19, CTLA4, TUBA3C, CCL18, SLC15A5, CLRN2, ITGA4, FRYL, PPDPF, ITGB4, PLD4, LRRC18, MUC3A, PPP1R14B, MUC5B, RPP30, MAGEA8, CD37, RTN4, UBXN6, CD79A, LCE3D, AQP4, TMEM63A, SYT2, HGSNAT, LYVE1, KRTAP9-1, ELOC, TBC1D21, ZNF888, GRIK5, PTTG1, FAM3A, TRIM46, PPL, AKAP13, HERC5, ATP6V1B2, SPATA2L, ADGRD2, ATP9B, SERPINB3, CDK2AP2, SRXN1, SLC6A11, NBPF15, TRAM1, DAND5, CFAP58, TRIM48, PDGFB, OR13A1, STMN1, TFDP1, POTEE, SMARCC2, LAMA5, ATP6V0B, ADCY2, SNRPG, NSD3, OR4K1, FGF6, TAGAP, ACTA2, DNAJB5, CPE, GRIN1, TLR9, LRG1, CPEB3, LRRC38, SLC35F2, CXCL1, SBNO2, POU5F1, CARD11, TMEM271, PROC, ZNHIT3, PIAS1, BLVRA, ZDHHC24, BHLHE23, FXR1, FKBP3, SMIM38, RAB37, ZNF394, RBM5, FST, ELANE, PDE4D, ETNPPL, MAGEA2, KDM7A, BRAP, TPSAB1, NSUN4, AADACL3, FCRL1, SPIC, TIPIN, PRKAG3, IL27RA, CDKL4, GRAP, COQ6, SLC29A4, GOLGA7B, PTBP1, LAMC1, PALM, BICD2, FBXW10, CD1C, SFXN3, DLG2, ATAD3C, ARHGAP27, CENPS, SLC50A1, ZNF461, BIN2, ZNF845, SYTL2, FLNC, OR4N5, ROGDI, FRG2C, EIPR1, NIFK, A2M, RTEL1, CCDC13, SP7, RAC2, MGST3, OR5M1, NAPSA, FAM25A, S100A14, MRGPRG, WNT9B, GJA4, PDZD2, GPR31, C1orf21, OR5T1, ABCE1, IGSF6, IMPDH1, NCF1, IL7R, CIDEC, SOX10, ZNF114, PPP1R9B, OR7E24, PATE2, DUX5, SVEP1, CLU, TAF11, URI1, CD9, ANGPT4, HIGD1A, CIRSR, ZDHHC3, DHRS1, TIMP2, NKX1-1, DIAPH1, TEX28, DTD2
